Paper: PMC2657876
Gene lists read by software from the paper's tables and supplementary files (Rummagene). Names were converted to human gene symbols, whatever the organism studied; row order is not kept.

Column: v1.xml-Table_1-Primer
Genes (7): AVP, CARTPT, OPRK1, NPY, CRH, OPRM1, POMC
